Paper: PMC12639712
Gene lists read by software from the paper's tables and supplementary files (Rummagene). Names were converted to human gene symbols, whatever the organism studied; row order is not kept.

Column: 12920_2025_Article_2266.nxml-Table_1-Gene
Genes (22): ITPR1, OPHN1, TANC2, ATL1, FOXG1, DDX3X, KAT6A, YWHAG, CTCF, PHF21A, GRIN2A, BCL11B, SLC26A4, UBE3A, FTSJ1, TCF4, RAI1, PTPN11, ATP1A3, SSR4, ARID1B, PURA

Column: 12920_2025_Article_2266.nxml-Table_2-Gene
Genes (10): GEMIN5, POLR3A, PLA2G6, PMM2, PAH, POLR2A, PRPS1, LAMA2, GRIK2, NEMF
